Paper: PMC10668000
Source: Rummagene, which extracts columns of genes from supplementary tables. Genes are given as human symbols even where the study used another organism, and not in the table's order.

Column: CLT2-13-e12317-s001.docx-1-Gene
Caption: C1‐INH deficient patients (Supplementary Table **S1**)  Supplementary Information S1  Click here for additional data file
Genes (5): CELSR1 VEGFC ADGRE2 XPNPEP2 SOX18
